Paper: PMC11854240
Source: Rummagene, which extracts columns of genes from supplementary tables. Genes are given as human symbols even where the study used another organism, and not in the table's order.

Column: gels-11-00104.nxml-Table_1-Target_Name
Genes (30): ADORA1, ADORA3, AKR1B1, BCL2A1, CA12, CA13, CA14, CACNA1B, CASP1, CASP8, CASP9, CDC25B, CTSK, DNMT1, EDNRB, FFAR1, GALR3, GPR35, MME, MMP12, MMP7, MMP8, NR2F2, NTSR1, PTGS1, PTPN1, SIRT1, SLC5A1, SLC5A2, TOP1

Column: gels-11-00104.nxml-Table_2-Target_Name; gels-11-00104.nxml-Table_5-Target_Name
Genes (7): CASP1, CASP8, CASP9, DNMT1, MMP8, PTGS1, SIRT1
